Paper: PMC7677226 (part 2 of 2)
Source: Rummagene, which extracts columns of genes from supplementary tables. Genes are given as human symbols even where the study used another organism, and not in the table's order.

Column: NIHMS1614116-supplement-1614116_SuppTable3.xlsx-IFIT2_CLIP-Gene_ID
Caption: with 1804 specific binding sites in 1247 mRNAs (Fig. 3a, Extended Data Fig. 4a-c, **Supplemental Table 3**)
Genes (1233): ABCC2, ABCD3, ABHD2, ABHD3, ABHD4, ABL2, ACLY, ACP2, ACSL3, ACSL4, ACSS1, ACVR1B, ADAM10, ADAM15, ADAM17, ADAR, ADGRG6, ADGRL2, ADIPOR1, ADIPOR2, ADNP, ADPGK, AFF1, AGA, AGFG2, AGPAT1, AGPAT5, AHCYL1, AHCYL2, AIDA, AIG1, AK2, AK3, AK6, AKAP9, AKIRIN2, AKR1B1, AKR1C1, AKR1C2, AKR1C3, ALCAM, ALDH1A1, ALDH3B1, ALG2, AMFR, AMIGO2, ANAPC5, ANKIB1, ANO5, ANO6, ANTXR1, ANXA2, ANXA4, AP1G1, AP3S2, AP4E1, API5, APLP2, APMAP, AR, ARCN1, ARF3, ARFGEF3, ARHGAP18, ARHGAP35, ARHGEF10, ARHGEF12, ARHGEF28, ARID5B, ARIH1, ARL4A, ARL4C, ARL5B, ARL6IP1, ARPC2, ARPC3, ARPP19, ARRDC3, ARSB, ASAH1, ASAP1, ASPH, ATAD1, ATF2, ATG16L1, ATG4B, ATL2, ATL3, ATM, ATP10A, ATP13A2, ATP1B1, ATP1B3, ATP2A2, ATP2B1, ATP5MC2, ATP5MC3, ATP5MJ, ATP5PB, ATP5PD, ATP6AP2, ATP6V0E1, ATP6V1C1, ATP6V1H, ATRN, B4GALT4, B4GALT5, BAG1, BBC3, BBX, BCAR3, BCL2L1, BCL2L13, BCL9L, BET1L, BICC1, BIRC2, BIRC6, BKGD, BLTP2, BMP2, BMPR1A, BMPR2, BOD1, BPNT2, BRI3, BSCL2, BTC, BZW1, C12orf57, C17orf67, C19orf12, C1GALT1C1, C1RL, C1S, C3, C5orf15, CA12, CAB39, CALCOCO2, CALD1, CALM1, CALU, CAMSAP1, CAMSAP2, CANT1, CANX, CAPN7, CAPRIN1, CAPZA1, CAPZA2, CAST, CAV1, CCDC47, CCNK, CCPG1, CCT5, CD302, CD38, CD44, CD46, CD47, CD55, CD59, CD99L2, CDC123, CDC23, CDC25B, CDC27, CDC42, CDC42EP4, CDC42SE2, CDC50A, CDK7, CDKN1B, CDKN3, CDS2, CDYL, CEACAM1, CEBPZOS, CEMIP2, CEP350, CEP41, CERS6, CFB, CFH, CFL1, CFL2, CHD2, CHD9, CHMP2B, CHP1, CHRAC1, CIRBP, CIT, CLDN1, CLDN12, CLIC4, CLMN, CLTC, CMTM6, CNIH1, CNIH4, CNOT6, CNP, CNTN1, COL4A2, COL5A1, COL5A2, COL7A1, COPB1, COPB2, COQ10B, COX20, COX4I1, COX6A1, COX6C, COX7B, COX8A, COXFA4, CP, CPD, CPEB4, CPS1, CPSF3, CREBL2, CREM, CRIM1, CRIPT, CRTAP, CSDE1, CSGALNACT1, CSNK1A1, CSNK2A1, CTBS, CTC1, CTDSP2, CTNND1, CTSA, CTSB, CTSS, CUL3, CUL4B, CXCL5, CXCL8, CYB5B, CYBRD1, CYCS, CYP24A1, CYP51A1, DAPK1, DCAF10, DCAF12, DCAF8, DCBLD2, DDB1, DDHD2, DDX17, DDX19A, DDX3Y, DDX42, DEGS1, DEK, DENND4C, DENR, DERL1, DHFR2, DHRS3, DHRS7, DKK1, DKK3, DLGAP5, DMAC1, DMPK, DMXL1, DNAJA1, DNAJA2, DNAJB11, DNAJC10, DNAJC22, DNAJC25, DNAJC3, DNTTIP1, DPY19L1, DPY19L4, DPYSL2, DSG2, DSP, DTX3L, DUSP3, DUSP4, DYM, DYNC1LI1, DYRK1A, ECT2, EDEM1, EDEM2, EDEM3, EEA1, EEF1A1, EEF1D, EEIG2, EFNA5, EFR3A, EGFR, EHD4, EIF1, EIF2A, EIF2AK2, EIF2AK3, EIF2B1, EIF2S3, EIF3E, EIF4A1, EIF4A2, EIF4G1, EIF4G2, EIF4H, ELF1, ELK4, ELL2, ELMOD2, ELOVL2, ELOVL5, ELOVL6, ELOVL7, EMC7, ENAH, ENDOD1, EP300, EPAS1, EPDR1, EPHA2, EPRS1, ERAP1, ERC1, ERCC4, ERGIC2, ERGIC3, ERLEC1, ERLIN2, ERMP1, ERN1, ERO1A, ERRFI1, ESCO1, ESYT2, ETNK1, EVA1C, EXT1, EYA4, F2R, F2RL1, FABP5, FADS1, FAF2, FAM107B, FAM117B, FAM120A, FAM162A, FAM168B, FAM3C, FAM91A1, FBXO11, FDPS, FEM1C, FERMT1, FH, FHIP2A, FKBP5, FKBP7, FKBP9, FLNA, FLNB, FMNL2, FMR1, FN1, FNDC3B, FOSL2, FOXK2, FOXO3, FRMD3, FSCN1, FSTL1, FTH1, FUCA2, FXR1, FZD6, G3BP2, GAB1, GABRA5, GABRB3, GALNT1, GALNT2, GALNT7, GARRE1, GBP1, GCLC, GCNT2, GCNT3, GDF15, GGPS1, GJA1, GLCE, GLG1, GLRX, GLS, GMFB, GNA13, GNAQ, GNB4, GNG11, GNG12, GOLIM4, GOLM2, GOLT1B, GOSR1, GPAA1, GPR107, GPR137B, GPRC5A, GRINA, GRWD1, GSK3B, GSPT1, GSR, GXYLT1, GYG2, H2AC6, H2BC18, H2BC5, H3-3B, HAS2, HAVCR1, HDGFL3, HECTD1, HELZ2, HERPUD1, HERPUD2, HEXA, HFE, HHEX, HIGD1A, HIPK2, HKDC1, HMGB3, HNRNPA1, HNRNPA2B1, HNRNPA3, HNRNPF, HNRNPH1, HNRNPK, HPGD, HS6ST1, HSBP1, HSD17B12, HSP90AA1, HSP90AB1, HSP90B1, HSPA13, HSPA5, HSPA8, HSPE1, HTATIP2, HUWE1, HYAL2, IARS1, IARS2, ICE1, ICMT, ID3, IDE, IDH1, IDI1, IDS, IER3IP1, IFI16, IFI35, IFI44, IFI44L, IFIT1, IFIT2, IFIT3, IFNGR1, IFT74, IGF1R, IGF2R, IGFBP1, IGFBP2, IGFBP3, IL1RAP, IL6ST, ILRUN, INSIG1, INSL4, IPO7, IQGAP1, IREB2, IRF1, IRS1, IRS2, IST1, ITGA2, ITGA3, ITGA6, ITGAV, ITGB1, ITM2C, ITPR2, JADE3, JAG1, JKAMP, KDELR2, KDM2A, KDM4C, KDM5A, KDM5B, KDSR, KIF11, KIF23, KLC1, KLF13, KLF16, KLF6, KMT2A, KNOP1, KPNA6, KPNB1, KRCC1, KRT10, KRT18, KRT81, KRT86, KYNU, LACTB, LAMA5, LAMB1, LAMP2, LAMP3, LAMTOR4, LAMTOR5, LAPTM4A, LARP4B, LBH, LBR, LDHA, LDHB, LENG8, LGR4, LGSN, LHFPL2, LIFR, LIMCH1, LIMS1, LIPA, LLGL2, LMAN1, LMBR1, LMBRD2, LMO7, LNPEP, LPAR1, LPCAT1, LPGAT1, LPIN1, LPP, LRP11, LRP12, LRP6, LRP8, LRPPRC, LRRC58, LRRC8C, LSM14A, LUC7L3, LXN, M6PR, MAGT1, MAML3, MAN2A2, MAP1B, MAP1LC3B, MAP2K4, MAP3K14, MAP3K8, MAP4K3, MAPRE1, MASTL, MBNL1, MBTPS1, MBTPS2, MCCC2, MCFD2, MCL1, MCMBP, MDH2, MDM2, MED13, MED13L, MED29, MEF2D, MEGF9, MEN1, MET, MFGE8, MFHAS1, MFSD6, MGST1, MGST3, MIA3, MIB1, MID1, MINDY2, MINPP1, MKRN1, MLKL, MMADHC, MOB1A, MORC3, MORC4, MORF4L1, MORF4L2, MPZL1, MRPL33, MRPL38, MRPS18B, MSL2, MSMO1, MTDH, MTF1, MTMR4, MTMR6, MTPN, MTUS1, MVP, MYD88, MYEF2, MYH9, MYL6, MYO10, MYO1C, MYO1E, NAA50, NACA, NAMPT, NBAS, NBN, NCEH1, NCOA7, NCOR1, NDC1, NDFIP1, NDST2, NDUFA13, NDUFA2, NDUFAB1, NDUFAF3, NDUFB3, NDUFB4, NDUFC1, NDUFS5, NDUFV2, NECTIN3, NEDD9, NEIL3, NELFB, NEMP1, NEO1, NFAT5, NFE2L1, NFE2L2, NFE2L3, NFIB, NFX1, NGRN, NHLRC3, NIPA2, NIPSNAP2, NMD3, NME2, NOLC1, NOMO1, NOP53, NPEPPS, NPM1, NPTN, NR3C1, NRAS, NRCAM, NRIP1, NRP1, NRP2, NSD1, NT5C3A, NT5E, NUCKS1, NUCLEOLIN, NUFIP2, NUP214, NUP50, NUS1, NUSAP1, NXPE3, OAS1, OASL, OAZ2, OCIAD1, OCLN, OPTN, ORC3, OS9, OSBPL9, OSMR, OSTC, P4HA1, PABPC1, PAICS, PAIP1, PAIP2, PAPPA, PARG, PARK7, PARP12, PARP14, PARP9, PATL1, PBRM1, PCDHA5, PCED1B, PCGF5, PCM1, PCNA, PCNX1, PCNX4, PCYOX1, PDCD6IP, PDE3A, PDE4D, PDGFRL, PDIA3, PDIA6, PDK4, PDLIM5, PDXK, PDZD8, PERP, PGAM1, PGAP4, PGD, PGK1, PGRMC1, PHACTR2, PHACTR4, PHC3, PHLDB2, PIEZO1, PIK3R1, PIKFYVE, PJA2, PKD2, PLEKHM2, PLIN2, PLIN3, PLK2, PLOD2, PLPP3, PLS3, PLSCR1, PLSCR4, PMAIP1, PML, PMP22, PNPT1, PODXL, POLR2B, POLR2K, PON2, POR, PPIA, PPM1D, PPP1CB, PPP1CC, PPP1R12C, PPP1R15B, PPP3R1, PPP6R1, PPT1, PRDX1, PRDX4, PRKAR1A, PRKD2, PRKD3, PROS1, PRPF6, PRR11, PRRC2C, PRSS23, PSAP, PSEN1, PSENEN, PSMA2, PSMA3, PSMA4, PSMD3, PSME1, PSME2, PSME4, PTBP1, PTBP3, PTEN, PTGS2, PTMA, PTMS, PTP4A1, PTPN11, PTPN9, PTPRF, PTPRK, PTPRS, PTTG1IP, PUM1, RAB10, RAB11A, RAB12, RAB14, RAB1A, RAB21, RAB27B, RAB35, RAB5C, RAD21, RAD50, RAI14, RAP1B, RASSF2, RASSF3, RBFOX2, RBM24, RBM25, RBM3, RBM33, RCN1, RCN2, RDH11, REEP5, REST, RHPN2, RICTOR, RIGI, RLIM, RND3, RNF103, RNF111, RNF145, RNF149, RNF213, RNF38, RO60, ROCK2, RPL10A, RPL11, RPL13, RPL13A, RPL17, RPL19, RPL21, RPL22, RPL23, RPL24, RPL27A, RPL28, RPL3, RPL30, RPL34, RPL35, RPL36A, RPL37, RPL38, RPL5, RPL6, RPL7, RPL7A, RPL7L1, RPL9, RPLP0, RPN2, RPS13, RPS16, RPS18, RPS19, RPS20, RPS21, RPS23, RPS24, RPS26, RPS27A, RPS27L, RPS3, RPS3A, RPS4X, RPS5, RPS6KA3, RPS8, RPSA, RRN3, RSAD2, RSPO3, RTN3, RTN4, RYK, S1PR3, SAMD8, SAMD9, SAR1B, SARAF, SART1, SCAMP1, SCARB2, SCD, SCPEP1, SCRN1, SDE2, SDF4, SEC11A, SEC22C, SEC61G, SEC62, SEC63, SECISBP2L, SEL1L, SELENOI, SEMA3C, SERF2, SERINC1, SERINC3, SERINC5, SERPINB1, SERPINE1, SESTD1, SET, SETD7, SETX, SF3B3, SF3B6, SFMBT2, SFRP1, SFXN1, SGCE, SGMS1, SH3BP4, SHANK2, SHMT1, SINHCAF, SKP1, SLC12A2, SLC12A6, SLC16A1, SLC17A5, SLC20A1, SLC23A2, SLC25A3, SLC25A36, SLC25A6, SLC27A1, SLC27A2, SLC2A1, SLC2A12, SLC30A1, SLC30A7, SLC35A5, SLC35D1, SLC35E3, SLC35F5, SLC35F6, SLC36A1, SLC37A3, SLC38A1, SLC38A2, SLC39A10, SLC39A11, SLC39A9, SLC41A2, SLC44A1, SLC49A4, SLC4A7, SLC50A1, SLC6A15, SLC71A1, SLC71A2, SLC7A1, SLC7A11, SLC8B1, SLC9A6, SLCO1B3, SLK, SMAD2, SMARCE1, SMCHD1, SMG1, SMIM14, SNORC, SNRNP200, SNX17, SNX19, SOCS5, SOD2, SORT1, SOS1, SOX9, SP100, SP3, SPCS2, SPPL2A, SPRED1, SPRY4, SPSB1, SPTBN1, SPTLC2, SQLE, SQSTM1, SRC, SREBF2, SRGAP2B, SRGN, SRPRA, SRSF1, SRSF2, SRSF9, SS18L2, ST3GAL5, ST8SIA4, STAG2, STAMBP, STAT1, STAT6, STAU1, STIM1, STOM, STRN3, STRN4, STS, STT3B, STX4, SUCO, SUN2, SUPT4H1, SVEP1, SYAP1, SYNCRIP, SYNE2, SYPL1, SYT1, SZRD1, TAF1B, TAGLN2, TALDO1, TAOK1, TAP1, TAPBP, TAX1BP1, TBC1D20, TBPL1, TCEA1, TCEAL1, TDRD7, TEAD1, TENT5A, TFG, TFPI, TFPI2, TFRC, TGFB2, TGFBR1, TGOLN2, THUMPD1, TIMP2, TJP1, TLE3, TLR3, TM2D2, TM4SF1, TM4SF18, TM9SF3, TMA7, TMBIM6, TMC7, TMCO1, TMED10, TMED2, TMED7, TMED8, TMEM106B, TMEM123, TMEM128, TMEM144, TMEM14C, TMEM167A, TMEM181, TMEM245, TMEM260, TMEM41B, TMEM50A, TMEM59, TMEM60, TMEM64, TMEM65, TMEM87A, TMEM87B, TMEM9B, TMOD3, TMPO, TMSB10, TMTC3, TMX1, TMX2, TMX3, TMX4, TNFAIP3, TNFRSF10B, TNFRSF21, TNFSF10, TNFSF9, TNIP1, TNKS, TNKS2, TNS3, TOB1, TOM1L1, TOMM20, TOMM7, TOMM70, TOR1AIP1, TOR1B, TOX4, TPM4, TRAM1, TRAM2, TRIM14, TRIM16, TRIM22, TRIM44, TRIM5, TRIM56, TRIM6, TRMT112, TRMT5, TRPM7, TSC22D1, TSG101, TSPAN3, TSPAN4, TWF1, TWSG1, TXN, TXNDC12, TXNDC15, TXNRD1, TYMS, UBA5, UBALD1, UBE2B, UBE2D1, UBE2D3, UBE2E1, UBE2E3, UBE2I, UBE2Z, UBFD1, UBL3, UBN1, UBP1, UBQLN1, UBR4, UBXN2A, UBXN4, UCHL1, UGCG, UGDH, UGGT1, UHMK1, UNC50, UQCRB, UQCRFS1, URI1, USO1, USP40, VAMP7, VDAC1, VEZT, VLDLR, VPS11, VPS35, VPS54, VTI1B, WARS1, WASHC4, WDR35, XBP1, XIAP, XPO1, XRN1, XRN2, YES1, YIF1A, YIPF5, YTHDF3, YWHAZ, YY1, ZBED5, ZBTB21, ZBTB38, ZBTB41, ZBTB44, ZBTB7B, ZDHHC13, ZDHHC21, ZDHHC5, ZDHHC9, ZFAND3, ZFAND5, ZFAND6, ZFHX3, ZFP36, ZFP36L1, ZFP36L2, ZFP91, ZFR, ZMIZ1, ZMPSTE24, ZNF207, ZNF292, ZNF618, ZNRF3

Column: NIHMS1614116-supplement-1614116_SuppTable3.xlsx-ISGs-Schoggins_ISG_list
Caption: with 1804 specific binding sites in 1247 mRNAs (Fig. 3a, Extended Data Fig. 4a-c, **Supplemental Table 3**)
Genes (389): ABLIM3, ABTB2, ACSL1, ACSL5, ADAMDEC1, ADAP1, ADAR, ADM, AHNAK2, AIM2, ALDH1A1, ALYREF, AMPH, ANGPTL1, ANKFY1, ANKRD22, ANXA2R, APOBEC3A, APOBEC3F, APOBEC3G, APOL1, APOL2, APOL3, APOL6, AQP9, ARG2, ARHGEF3, ARL9, ATF3, ATP10D, B4GALT5, BAG1, BATF2, BCL3, BIRC3, BLVRA, BLZF1, BMAL1, BST2, BTN3A1, BTN3A2, BTN3A3, BUB1, C1S, C4orf33, CASP1, CASP7, CCL19, CCL2, CCL4, CCL8, CCNA1, CCND3, CCR1, CD163, CD274, CD38, CD40, CD69, CD74, CD80, CD9, CDK17, CDK18, CDKN1A, CEACAM1, CEBPD, CGAS, CHMP5, CLEC2B, CLEC4D, CLEC4E, CMTR1, CNP, COMMD3, COXFA4L3, CPT1A, CREB3L3, CRP, CRY1, CSRNP1, CTCFL, CX3CL1, CXCL10, CXCL11, CXCL9, CYP1B1, CYTH1, DCP1A, DDIT4, DDX3X, DDX60, DEPP1, DHX58, DTX3L, DUSP5, DYNLT1, EHD4, EIF2AK2, EIF3L, ELF1, ENPP1, EPAS1, EPSTI1, ERAP2, ERLIN1, ETV6, ETV7, EXT1, FAM241A, FBXO6, FCGR1A, FCRLA, FFAR2, FKBP5, FLT1, FNDC3B, FNDC4, FUT4, FZD5, G6PC1, GAK, GALNT2, GBP1, GBP2, GBP3, GBP4, GBP5, GCA, GCH1, GEM, GJA4, GJD3, GK, GLIPR2, GLRX, GMPR, GPAT3, GPATCH11, GPX2, GTPBP1, GTPBP2, GZMA, GZMB, HEG1, HELZ2, HERC5, HERC6, HES4, HESX1, HK2, HLA-F, HLA-G, HPSE, HSH2D, IDO1, IFI16, IFI27, IFI30, IFI35, IFI44, IFI44L, IFI6, IFIH1, IFIT1, IFIT2, IFIT3, IFIT5, IFITM1, IFITM2, IFITM3, IFNGR1, IFNLR1, IGFBP2, IL15, IL15RA, IL17RB, IL18BP, IL1R1, IL1RN, IL6ST, IMPA2, IRF1, IRF2, IRF7, ISG15, ISG20, JADE2, JAK2, JUNB, KIAA0040, LAMP3, LAP3, LCN2, LEPR, LGALS3, LGALS3BP, LGALS9, LGMN, LIPA, LMO2, LRG1, LY6E, MAB21L2, MAFB, MAFF, MAP3K14, MAP3K5, MARCKS, MASTL, MAX, MCL1, MCOLN2, MCUB, MKX, MLKL, MMP9, MS4A4A, MSR1, MT1A, MT1F, MT1G, MT1H, MT1M, MT1X, MT2A, MTHFD2L, MVB12B, MX1, MX2, MYD88, MYOF, N4BP1, NAMPT, NAPA, NCF1, NCOA3, NDC80, NFE2L3, NFIL3, NMI, NOD2, NOS2, NPAS2, NRN1, NT5C3A, NUP50, OAS1, OAS2, OAS3, OASL, ODC1, OGFR, OPTN, P2RY6, PABPC4, PADI2, PAGE2B, PARP10, PARP12, PARP14, PARP9, PDGFRL, PDK1, PFKFB3, PHF11, PI4K2B, PIM3, PLAAT4, PLEKHA4, PLIN2, PLSCR1, PMAIP1, PML, PMM2, PNPT1, PNRC1, PPM1K, PRKD2, PSMB10, PTMA, PUS1, PXK, PZP, RAB27A, RASSF4, RBCK1, RBM25, RETREG1, RGS1, RIGI, RIPK2, RNASE4, RNF114, RNF19B, RNF213, RNF24, RPL22, RSAD2, RTCB, RTP4, S100A8, SAA1, SAMD4A, SAMD9, SAMD9L, SAMHD1, SCARB2, SECTM1, SERPINA7, SERPINB9, SERPINE1, SERPING1, SHFL, SIRPA, SLC15A3, SLC1A1, SLC25A28, SLC25A30, SLFN5, SMAD3, SNN, SOCS1, SOCS2, SP110, SPATS2L, SPSB1, SPTA1, SPTLC2, SSBP3, ST3GAL4, STAP1, STARD5, STAT1, STAT2, STEAP4, SUN2, TAGAP, TAPBP, TBX3, TCF7L2, TDRD7, TENT5A, TENT5C, TFEC, THBD, TIMP1, TLK2, TLR3, TLR7, TMEM140, TMEM255A, TMEM268, TMEM51, TMEM62, TNFAIP3, TNFAIP6, TNFRSF10A, TNFSF10, TNFSF13B, TRAFD1, TREX1, TRIM14, TRIM21, TRIM22, TRIM25, TRIM34, TRIM38, TRIM5, TXNIP, TYMP, UBA7, UBE2L6, ULK4, UNC93B1, UPP2, USP18, VAMP5, VEGFC, VMP1, WARS1, WHAMM, XAF1, YBX2, ZBP1, ZBTB21, ZC3HAV1, ZNF385B, ZNFX1

Column: NIHMS1614116-supplement-1614116_SuppTable3.xlsx-ISGs-Unnamed_1
Caption: with 1804 specific binding sites in 1247 mRNAs (Fig. 3a, Extended Data Fig. 4a-c, **Supplemental Table 3**)
Genes (415): ABLIM3, ABTB2, ACSL1, ACSL5, ADAMDEC1, ADAP1, ADAR, ADM, AHNAK2, AIM2, AKT3, ALDH1A1, ALYREF, AMPH, ANGPTL1, ANKFY1, ANKRD22, ANXA2R, APOBEC3A, APOBEC3F, APOBEC3G, APOL1, APOL2, APOL3, APOL6, AQP9, ARG2, ARHGEF3, ARL9, ATF3, ATP10D, B2M, B4GALT5, BAG1, BATF2, BCL2L14, BCL3, BIRC3, BLVRA, BLZF1, BMAL1, BST2, BTN3A1, BTN3A2, BTN3A3, BUB1, C1S, C4orf33, CASP1, CASP7, CCDC92, CCL19, CCL2, CCL4, CCL5, CCL8, CCNA1, CCND3, CCR1, CD163, CD274, CD38, CD40, CD69, CD74, CD80, CD9, CDK17, CDK18, CDKN1A, CEACAM1, CEBPD, CES1, CFB, CHMP5, CLEC2B, CLEC4D, CLEC4E, CMTR1, CNP, COMMD3, COXFA4L3, CPT1A, CREB3L3, CRP, CRY1, CSRNP1, CTCFL, CX3CL1, CXCL10, CXCL11, CXCL9, CYP1B1, CYTH1, DCP1A, DDIT4, DDX3X, DDX60, DEFB1, DEPP1, DHX58, DTX3L, DUSP5, DYNLT1, EHD4, EIF2AK2, EIF3L, ELF1, ENPP1, EPAS1, EPSTI1, ERAP2, ERLIN1, ETV6, ETV7, EXT1, FAM241A, FBXO6, FCGR1A, FCRLA, FFAR2, FKBP5, FLT1, FNDC3B, FNDC4, FUT4, FZD5, G6PC1, GAK, GALNT2, GBP1, GBP2, GBP3, GBP4, GBP5, GCA, GCH1, GEM, GJA4, GJD3, GK, GLIPR2, GLRX, GMPR, GPAT3, GPATCH11, GPX2, GTPBP1, GTPBP2, GZMA, GZMB, HEG1, HELZ2, HERC5, HERC6, HES4, HESX1, HFE, HK2, HLA-A, HLA-B, HLA-C, HLA-DRA, HLA-E, HLA-F, HLA-G, HPSE, HSH2D, IDO1, IFI16, IFI27, IFI30, IFI35, IFI44, IFI44L, IFI6, IFIH1, IFIT1, IFIT2, IFIT3, IFIT5, IFITM1, IFITM2, IFITM3, IFNGR1, IFNLR1, IGFBP2, IL15, IL15RA, IL17RB, IL18BP, IL1R1, IL1RN, IL6ST, IMPA2, IRF1, IRF2, IRF7, IRF9, ISG15, ISG20, JADE2, JAK2, JUNB, KIAA0040, LAMP3, LAP3, LCN2, LEPR, LGALS3, LGALS3BP, LGALS9, LGMN, LIPA, LMO2, LRG1, LY6E, MAB21L2, MAFB, MAFF, MAP3K14, MAP3K5, MARCKS, MASTL, MAX, MCL1, MCOLN2, MCUB, MICB, MKX, MLKL, MMP9, MS4A4A, MSR1, MT1A, MT1F, MT1G, MT1H, MT1M, MT1X, MT2A, MTHFD2L, MVB12B, MX1, MX2, MYD88, MYOF, N4BP1, NAMPT, NAPA, NCF1, NCOA3, NDC80, NFE2L3, NFIL3, NMI, NOD2, NOS2, NPAS2, NRN1, NT5C3A, NUP50, OAS1, OAS2, OAS3, OASL, ODC1, OGFR, OPTN, P2RY6, PABPC4, PADI2, PAGE2B, PARP10, PARP12, PARP14, PARP9, PDGFRL, PDK1, PFKFB3, PHF11, PI4K2B, PIM3, PLAAT4, PLEKHA4, PLIN2, PLSCR1, PMAIP1, PML, PMM2, PNPT1, PNRC1, PPM1K, PRAME, PRKD2, PSMB10, PSMB8, PSMB9, PSME1, PSME2, PTMA, PUS1, PXK, PZP, RAB27A, RASSF4, RBCK1, RBM25, RETREG1, RGS1, RIGI, RIPK2, RNASE4, RNF114, RNF19B, RNF213, RNF24, RPL22, RSAD2, RTCB, RTP4, S100A8, SAA1, SAMD4A, SAMD9, SAMD9L, SAMHD1, SCARB2, SCO2, SECTM1, SERPINA7, SERPINB9, SERPINE1, SERPING1, SHFL, SIRPA, SLC15A3, SLC16A1, SLC1A1, SLC25A28, SLC25A30, SLFN5, SMAD3, SNN, SOCS1, SOCS2, SP110, SPATS2L, SPSB1, SPTA1, SPTLC2, SSBP3, ST3GAL4, STAP1, STARD5, STAT1, STAT2, STEAP4, SUN2, TAGAP, TAP1, TAP2, TAPBP, TBX3, TCF7L2, TDRD7, TENT5A, TENT5C, TFEC, THBD, TIMP1, TLK2, TLR3, TLR7, TMEM140, TMEM255A, TMEM268, TMEM51, TMEM62, TNFAIP3, TNFAIP6, TNFRSF10A, TNFRSF14, TNFSF10, TNFSF13B, TRAFD1, TREX1, TRIM14, TRIM21, TRIM22, TRIM25, TRIM34, TRIM38, TRIM5, TXNIP, TYMP, UBA7, UBD, UBE2L6, ULK4, UNC93B1, UPP2, USP18, VAMP5, VEGFC, VMP1, WARS1, WHAMM, XAF1, YBX2, ZBP1, ZBTB21, ZC3HAV1, ZNF385B, ZNFX1

Column: NIHMS1614116-supplement-1614116_SuppTable3.xlsx-ISGs-Unnamed_7; NIHMS1614116-supplement-1614116_SuppTable3.xlsx-ISGs-Unnamed_8
Caption: with 1804 specific binding sites in 1247 mRNAs (Fig. 3a, Extended Data Fig. 4a-c, **Supplemental Table 3**)
Genes (79): ADAR, ALDH1A1, B4GALT5, BAG1, C1S, CD38, CEACAM1, CNP, DTX3L, EHD4, EIF2AK2, ELF1, EPAS1, EXT1, FKBP5, FNDC3B, GALNT2, GBP1, GLRX, HELZ2, IFI16, IFI35, IFI44, IFI44L, IFIT1, IFIT2, IFIT3, IFNGR1, IGFBP2, IL6ST, IRF1, LAMP3, LIPA, MAP3K14, MASTL, MCL1, MLKL, MYD88, NAMPT, NFE2L3, NT5C3A, NUP50, OAS1, OASL, OPTN, PARP12, PARP14, PARP9, PDGFRL, PLIN2, PLSCR1, PMAIP1, PML, PNPT1, PRKD2, PTMA, RBM25, RIGI, RNF213, RPL22, RSAD2, SAMD9, SCARB2, SERPINE1, SPSB1, SPTLC2, STAT1, SUN2, TAPBP, TDRD7, TENT5A, TLR3, TNFAIP3, TNFSF10, TRIM14, TRIM22, TRIM5, WARS1, ZBTB21
